Paper: PMC3747192
Gene lists read by software from the paper's tables and supplementary files (Rummagene). Names were converted to human gene symbols, whatever the organism studied; row order is not kept.

Column: pone.0071399.s005.doc-0-Unnamed_0
Caption: Associations of the rest SNPs with isolated postprandial hyperglycemia are shown in **Table S5**  SNPs did not show significant association with isolated postprandial hyperglycemia in Hans. a Risk alleles for type 2 diabetes in the Caucasian descent population are denoted in bold. OR and 95% CI are reported for the allele with higher type 2 diabetes risk previously reported for Caucasians using χ2 or an additive model in logistic regression. b Comparison of the allelic distribution between isolated postprandial hyperglycemia and controls. c Comparison of the genotype distribution between isolated postprandial hyperglycemia and controls after adjusting for region, age and gender. d Comparison of the genotype distribution between isolated postprandial hyperglycemia and controls after adjusting for region, age, gender and BMI. Empirical p values were calculated through 1,000 permutations. p values <0.05 are shown in bold.(DOC)  Click here for additional data file
Genes (14): ZBED3 JAZF1 KLF14 PPARG WFS1 THADA FTO HNF1B ADAMTS9 BCL11A ZFAND6 NOTCH2 ARAP1 HNF1A

Column: pone.0071399.s003.doc-0-Normoglycaemic_control
Caption: = 0.0001, and this correlation remained after multiple test correction (Empirical p = 0.0070) (**Table S3**)  Association between SNPs and clinical features in control and newly diagnosed type 2 diabetes subjects. β value is reported for the allele with higher type 2 diabetes risk as previously reported in Caucasians using an additive model in multi-variate linear regression adjusted for region, gender and age, with BMI when appropriate. Associations with p value<0.05 are shown in the table. Empirical p values were calculated through 1,000 permutations. Empirical p values<0.05 are shown in bold.(DOC)  Click here for additional data file
Genes (17): NOTCH2 TP53INP1 MTNR1B TCF7L2 FTO ZBED3 GCKR CDKAL1 HNF1B ZFAND6 ADAMTS9 THADA JAZF1 PPARG HHEX HNF1A ARAP1

Column: pone.0071399.s003.doc-0-Newly_diagnosed_type_2_diabetes
Genes (14): HNF1B NOTCH2 HHEX WFS1 GCKR JAZF1 ADAMTS9 THADA BCL11A FTO ZBED3 KCNQ1 MTNR1B CDKAL1

Column: pone.0071399.s004.doc-0-Unnamed_0
Caption: Associations of the rest SNPs with isolated fasting hyperglycemia are shown in **Table S4**  SNPs did not show significant association with isolated fasting hyperglycemia in Hans. a Risk alleles for type 2 diabetes in the Caucasian descent population are denoted in bold. OR and 95% CI are reported for the allele with higher type 2 diabetes risk previously reported for Caucasians using χ2 or an additive model in logistic regression. b Comparison of the allelic distribution between isolated fasting hyperglycemia and controls. c Comparison of the genotype distribution between isolated fasting hyperglycemia and controls after adjusting for region, age and gender. d Comparison of the genotype distribution between isolated fasting hyperglycemia and controls after adjusting for region, age, gender and BMI. We failed to compare genotype distribution between isolated fasting hyperglycemia and controls at rs7957197 because its minor allele frequency of present samples was very low. Empirical p values were calculated through 1,000 permutations. p values<0.05 are shown in bold.(DOC)  Click here for additional data file
Genes (17): PPARG KLF14 HNF1B ZBED3 NOTCH2 TP53INP1 WFS1 THADA ZFAND6 HHEX JAZF1 HNF1A BCL11A ARAP1 CDKAL1 PRC1 ADAMTS9

Column: pone.0071399.s002.doc-0-Unnamed_0; pone.0071399.s001.doc-0-Unnamed_0; pone.0071399.s007.doc-0-Unnamed_0
Caption: associations with type 2 diabetes (ORs ranged between 1.089–1.385, p value ranged between 4.112×10−7–0.0311; **Table S2**)  Association between SNPs and newly diagnosed type 2 diabetes in Han Chinese. a Risk alleles for type 2 diabetes in Caucasians are denoted in bold. OR and 95% CI are reported for the allele with higher type 2 diabetes risk as previously reported in Caucasians using χ2 or an additive model in logistic regression. b Comparison of the allelic distribution between type 2 diabetes and controls. c Comparison of the genotype distribution between type 2 diabetes and controls after adjusting for region, age and gender. d Comparison of the genotype distribution between type 2 diabetes and controls after adjusting for region, age, gender and BMI. Empirical p values were calculated through 1,000 permutations. p values<0.05 are shown in bold.(DOC)  Click here for additional data file
Genes (21): FTO ARAP1 KCNQ1 HHEX JAZF1 THADA ADAMTS9 NOTCH2 KLF14 WFS1 BCL11A CDKAL1 GCKR ZFAND6 PRC1 TCF7L2 TP53INP1 ZBED3 HNF1B PPARG HNF1A

Column: pone.0071399.s006.doc-0-Unnamed_0
Caption: genotype distributions of CDKN2BAS, TP53INP1 and PRC1 were statistically comparable between IFH and IPH (**Table S6**)  SNPs did not show significant differences in risk allele frequency or genotype distribution between isolated fasting hyperglycemia and isolated postprandial hyperglycemia. a Risk alleles for type 2 diabetes in Caucasians are denoted in bold. Allelic frequencies between isolated fasting hyperglycemia and isolated postprandial hyperglycemia were compared using χ2 test. Genotype distributions are shown as the counts of three genotypes (BB, Bb, bb). B, risk allele; b, non-risk allele. Genotype distributions between isolated fasting hyperglycemia and isolated postprandial hyperglycemia were compared using Cochran-Armitage trend test. p values <0.05 are shown in bold. IFH, isolated fasting hyperglycemia; IPH, isolated postprandial hyperglycemia.(DOC)  Click here for additional data file
Genes (18): WFS1 KCNQ1 BCL11A PPARG HNF1A ZFAND6 ZBED3 ARAP1 TP53INP1 HNF1B THADA KLF14 ADAMTS9 TCF7L2 HHEX JAZF1 NOTCH2 PRC1
